Paper: PMC4877036
Source: Rummagene, which extracts columns of genes from supplementary tables. Genes are given as human symbols even where the study used another organism, and not in the table's order.

Column: v1.xml-Table_3-Gene
Genes (10): CDY1, CDY1B, DAZ1, DAZ2, DAZ3, DDX3Y, DMRT1, PRL, PSG5, USP9Y
